Paper: PMC3426200
Gene lists read by software from the paper's tables and supplementary files (Rummagene). Names were converted to human gene symbols, whatever the organism studied; row order is not kept.

Column: v1.xml-Table_1-Gene_name
Genes (13): BNC1, GAPDH, GLDC, JAK1, JAK2, PPIA, PSMB10, PSMB9, RCL1, RFX3, STAT1, TAP1, TAP2
